Paper: PMC8907185
Source: Rummagene, which extracts columns of genes from supplementary tables. Genes are given as human symbols even where the study used another organism, and not in the table's order.

Column: 42003_2022_3154_MOESM4_ESM.xlsx-Gene_list-Unnamed_0
Caption: identify the differential biological functions between healthy subjects and patients with AD, we extracted 9**1**  Supplementary Data 1
Genes (883): AATF ABCA6 ABHD13 ACSL3 ACTR2 ACVR2A ADA2 ADAM10 ADAM19 ADAP2 ADD3 ADK AFF1 AFG3L2 AHCYL1 AHNAK AHRR AIDA AKAP11 AKAP12 AKAP8 AKNA ALDH1L2 ALG5 AMD1 AMY2B ANAPC10 ANAPC15 ANKH ANKLE2 ANKRD12 ANKRD26 ANKRD52 ANP32B ANP32E ANXA1 ANXA5 ANXA6 AP1AR AP1G1 AP2A2 AP2M1 AP3B1 AP3S1 APAF1 APEX1 API5 APOL6 AQR AREG ARHGAP10 ARHGAP18 ARHGAP30 ARHGAP31 ARHGAP5 ARHGDIB ARHGEF3 ARHGEF6 ARID1B ARID4A ARID4B ARIH2 ARL8A ARPC5 ARPP19 ASAP1 ASGR2 ATAD2B ATG12 ATP11A ATP1B1 ATP2A2 ATP5PD ATP7B AUP1 B3GALNT2 BACH1 BANP BAZ1B BCL6 BDP1 BLOC1S2 BLOC1S5 BMS1 BTF3 BTF3L4 BTG3 BTK C1orf54 C6orf62 CACYBP CALCRL CALHM6 CALM2 CALR CAMK4 CANX CAPN2 CAPNS1 CAPRIN1 CAPZA1 CAT CBFB CBX5 CCDC107 CCDC47 CCDC6 CCDC82 CCDC88A CCND2 CCNG1 CCNI CCNL2 CCT8 CD200R1 CD209 CD226 CD2BP2 CD36 CD37 CD3D CD47 CD52 CD63 CD69 CD80 CDC37 CDC42 CDK11B CDKAL1 CDYL2 CEMIP2 CENPC CENPW CEP128 CEP135 CEP170B CEP350 CEP83 CERS1 CETN3 CFAP20 CFDP1 CGAS CHD1 CHD7 CHKB CHMP1A CHORDC1 CIAPIN1 CIRBP CKAP2 CLDND1 CLEC10A CLEC1A CLEC4A CLEC5A CLIC2 CLIC4 CLINT1 CLIP1 CLIP4 CMTR1 CNOT4 COG3 COG6 COL6A1 COMMD2 COPA COPS5 COX16 CPVL CREB3 CREBBP CREBL2 CRYZL1 CSF1 CSF2RA CSF2RB CTDP1 CTNNA1 CTNNB1 CTPS1 CTSS CTSZ CTTNBP2NL CUL3 CXCR2 CXorf38 CYP51A1 CYTH4 CYTIP DAP3 DARS1 DAXX DCAF11 DCBLD1 DDRGK1 DDX18 DDX21 DDX39A DDX42 DDX46 DENND1A DENND1B DENR DGAT1 DGCR8 DGKH DHTKD1 DLG1 DMTF1 DNAJB11 DNAJB4 DNAJC1 DOCK11 DOCK7 DONSON DOT1L DPY19L4 DR1 DSG2 DSG3 DTD1 DTX2 DYNC1LI1 E2F4 EEF2K EEIG2 EHD4 EIF1 EIF3J EIF4E EIPR1 EMP1 ENO1 EPB41L3 EPC1 EPS15 ERAP1 ERCC5 ESYT1 ETF1 ETV3 EVI2B EZH2 F13A1 F5 F8A1 FAM13B FAM209A FAM221A FAR1 FBL FBP1 FBXO11 FBXO7 FBXW11 FCGR2A FCGR2B FCGR2C FCHSD2 FER FEZ2 FGD2 FGFBP1 FLI1 FMN1 FNBP1 FNIP2 FOXN2 FPR3 GAB2 GALM GALNT6 GDF1 GFPT1 GGNBP2 GIGYF2 GLRX3 GLT8D1 GLYR1 GMPPB GMPS GNA13 GNB1 GNL2 GNPTAB GNPTG GOLGA6L10 GOLGA8B GOLGB1 GORASP2 GPR107 GPR132 GRINA GSN H2AC13 H2AZ2 HACD4 HAT1 HAVCR2 HBS1L HCFC2 HDAC2 HDAC8 HEATR1 HELZ HFE HGS HIVEP1 HIVEP3 HLA-DPB1 HMGB1 HMGB2 HMGN2 HNRNPH2 HNRNPL HNRNPLL HNRNPR HNRNPUL1 HNRNPUL2 HOOK3 HP1BP3 HPS5 HSD17B12 HSP90B1 HSPA13 HUS1 HYOU1 IAH1 IBTK IFIH1 IFNA4 IFNA5 IFNAR1 IFNGR2 IGFLR1 IKZF1 IKZF3 IL1B IL31 IL3RA ILDR2 IMMT IMPDH1 INHBA INIP INPP4A INPP5A IPO9 IQGAP2 IRAK3 IRF8 IRF9 ITGA1 ITGA6 ITGAM ITGB2 ITGB8 ITPR1 JAG1 JAGN1 JAK2 JAZF1 JMJD1C KAT6A KATNAL1 KCNN4 KDM2A KDM2B KDM4A KDM5A KDM7A KHSRP KIAA0040 KIF16B KIFAP3 KIFC1 KLF9 KMO KPNA1 KRAS KTN1 LAMTOR4 LAMTOR5 LARS1 LCE3A LCP1 LDLRAD4 LEPR LETM1 LGALS1 LIAS LIG4 LIMA1 LITAF LPGAT1 LRFN4 LRRFIP2 LSG1 LSM1 LSM14B LTF LUC7L3 LY6D LY75 LYAR LYN LYSET LZIC M6PR MACF1 MACROH2A1 MAFG MAGOH MAGT1 MALT1 MAN1A2 MAN2A1 MAPKAP1 MAPKAPK2 MAPRE1 MAT2B MBD4 MBD6 MBP MCTP2 MCUB MDFIC MDM2 MED13 MED14 MIER1 MINDY2 MINDY3 MIS18BP1 MKRN1 MLH3 MLLT10 MMP12 MMP14 MOB1A MOB1B MPC2 MPHOSPH9 MRAS MRC1 MRPL3 MSN MTMR14 MXD1 MYADM MYCBP MYEF2 MYLIP MYSM1 NABP1 NBEAL2 NBPF10 NBPF11 NCAPH NCKAP1L NCKAP5 NDFIP1 NDUFA10 NDUFB6 NDUFS6 NECAP2 NEDD1 NEK7 NFAT5 NFATC1 NFIC NFKB1 NFKBIZ NFXL1 NFYC NHLRC3 NKAP NLRP3 NMD3 NOD2 NOMO3 NOP58 NPEPPS NPR1 NRAS NRBP1 NRBP2 NRP1 NSD1 NUCKS1 NUFIP2 NUP43 OBI1 OGA OGFRL1 OLFM2 OPA1 OPN3 OR5H15 OR5K2 OSGIN2 OTULIN OTULINL P3H2 P4HA1 P4HB PABPC4 PACS1 PAICS PANK2 PARP8 PATL1 PBRM1 PCM1 PCNP PDE6D PDIA3 PDIA6 PDPK1 PDS5A PDXK PEA15 PEAK1 PHAX PHKB PHLPP2 PHTF2 PIBF1 PIGA PIK3CD PIK3CG PINX1 PIP5K1C PKIB PLD2 PLEK PLEK2 PLEKHO1 PLP2 PLXDC2 PLXNC1 PNN POLR1A POLR2A POLR2C POLR3C POMK POSTN PPIG PPIL4 PPM1A PPP2R2D PPP3R1 PPRC1 PPT1 PRKAR1A PRKCD PRMT2 PROSER1 PRPF4 PRPF40A PSMA1 PSMB4 PSMC5 PSMD1 PSME1 PSME3 PSMG1 PSTPIP2 PTEN PTGER2 PTMA PTPN2 PTPN22 PTPRE PUS7L PXDC1 RAB11A RAB31 RAB3GAP2 RAB8A RAB8B RAC1 RAE1 RAF1 RAP1A RAP1B RAP2C RASA2 RASAL2 RASSF3 RB1 RBL2 RBM25 RBM8A RBMX RCC2 REL REPS2 REX1BD RFC1 RFTN1 RGPD6 RGS10 RGS18 RGS2 RHBDF2 RIMOC1 RMDN1 RMND5A RNF123 RNF13 RNF166 RNF2 RNF213 RNH1 RNMT RO60 ROCK1 RPL12 RPL27A RPL7 RPS12 RPUSD1 RREB1 RRP7A RSF1 RSRC2 RSU1 RTF2 RUFY1 RUFY2 S100A4 S100A6 S100A9 SAFB SAMD1 SAMSN1 SARNP SAT2 SBF2 SDCCAG8 SDF4 SEC23B SEC63 SEH1L SELENOT SENP6 SERBP1 SERP1 SESN3 SF3A3 SF3B1 SFSWAP SGMS2 SH2B3 SH2D1A SH3BGRL SH3BGRL3 SHOC2 SIK2 SIPA1L1 SKIC2 SLC22A16 SLC25A24 SLC27A3 SLC28A3 SLC30A4 SLC35A5 SLC35B4 SLC35F5 SLC38A1 SLC66A3 SLC71A2 SLC7A6 SLC9A7 SLF2 SLK SLTM SMAD5 SMARCA5 SMN2 SMURF2 SNRNP40 SNRPD1 SNX20 SNX29 SNX3 SNX8 SPCS3 SRA1 SRC SRD5A1 SREK1 SRPK2 SRPRA SRRM1 SRRM2 SRRT SRSF3 SRSF4 SRSF9 SSNA1 SSR1 ST14 STARD4 STK25 STK38L STK4 STOML2 STRN3 STUB1 STX7 STXBP2 STYX SUB1 SUCO SUGP2 SUMO1 SYNE3 SYT4 TAF15 TAF1D TAGAP TAL1 TAP2 TAPT1 TARDBP TARP TASL TBC1D1 TBP TCEA1 TCF25 TDG TDRD7 TERF2IP TES TET2 TFIP11 TGFB1 TGM3 TGS1 THADA THAP12 THBS1 TIAL1 TIAM1 TIFAB TIMCC TIMM44 TIMM9 TINF2 TIPRL TLK2 TLR6 TMA7 TMED2 TMED7 TMEM14B TMEM214 TMEM243 TMEM41A TMEM50B TMEM59 TMOD3 TMPO TMX4 TNFAIP3 TNFAIP8 TNFSF11 TNFSF13B TOMM7 TOR1AIP2 TP53BP2 TPM3 TPM4 TPMT TPR TRA2A TRA2B TRAFD1 TRAPPC3 TRIM16 TRIM27 TRIM38 TRIP11 TRNAU1AP TRPS1 TSLIG3B TSTD2 TTC31 TTL TUBB TUFM TWF1 TWF2 TXNDC17 U2AF2 UAP1 UBE2E3 UBE2F UBE2N UBE2Q2 UBE2W UBE3A UBN1 UBP1 UBQLN1 UBR1 UBXN2A UFSP2 UGGT1 UGGT2 UGP2 UHMK1 UNC13D UQCRC2 USO1 USP10 USP12 USP15 USP32 USP39 USP42 USP47 USP9Y UTP23 UTRN VAMP7 VDAC1 VEZF1 VIM VMP1 VPS13C VPS26A VPS35 VRK2 WDFY4 WDR44 WWP1 XPA XPR1 XRCC6 XRN1 XYLT1 YWHAB ZBTB25 ZC3H13 ZC3H8 ZDHHC3 ZDHHC6 ZFP91 ZFY ZKSCAN2 ZMAT2 ZMYM2 ZMYM6 ZNF136 ZNF148 ZNF217 ZNF24 ZNF254 ZNF276 ZNF318 ZNF366 ZNF384 ZNF484 ZNF555 ZNF611 ZNF638 ZNF644 ZNF740 ZNF791 ZNF799 ZNF813 ZNF816 ZNF841 ZNF91 ZNHIT6

Column: 42003_2022_3154_MOESM4_ESM.xlsx-Gene_list-Unnamed_1
Caption: identify the differential biological functions between healthy subjects and patients with AD, we extracted 9**1**  Supplementary Data 1
Genes (823): AARD ABHD12 ABHD14B ABHD16B ABHD8 ABTB2 ACAD9 ACE2 ACER1 ACTG1 ACTR1A ACY1 ADCY8 ADGRG1 ADIPOR1 ADIRF ADRB2 AGR2 AIF1L AK1 AK4 AKR7A2 AKT1S1 ALDH3B2 ALDH6A1 ALOX15B ALPG ALPI ALPP ANGPTL8 ANKRD65 ANXA3 APLNR APOE ARHGAP1 ARL13A ASPDH ASPRV1 ATOX1 ATP5F1A ATP5MC2 ATP6V0D1 B2M BAG3 BAG6 BCKDK BCL2L1 BCR BEAN1 BEX3 BICDL2 BLID BLVRB BMP7 BNIP3 BNIP3L BTBD18 BUB3 C12orf42 C15orf62 C19orf73 C1QTNF2 C1orf116 C20orf141 C20orf144 C2orf72 C3orf38 C4orf33 C5orf46 C6orf120 C6orf132 C6orf47 CA6 CALCOCO1 CALML3 CAMSAP3 CAPN8 CASTOR2 CASZ1 CBX4 CCDC177 CCDC184 CDA CDC34 CDK5R2 CDKN1C CDRT15 CDSN CDY2A CELF5 CFAP107 CFAP77 CFL1 CHAC1 CHCHD2 CHI3L1 CHMP2B CHMP4C CHODL CHP1 CHST13 CIDEA CKMT1A CLDN22 CLTB CLU CLXN CMTM8 CNFN CNST CNTFR CNTN3 COL11A1 COMMD9 COMTD1 COX6A1 COX7A2L COXFA4L2 COXFA4L3 CPS1 CRAT CREBZF CRP CRY1 CSF3R CT55 CTAGE6 CTAGE9 CTNNBIP1 CTSA CTSB CTTN CYB561D1 CYB5A CYGB CYP11B1 CYP4F2 DAO DCAF8L2 DCXR DDA1 DDI2 DDX53 DEFB1 DESI1 DGAT2 DHCR24 DHCR7 DHFR DHRS3 DIPK2A DIRAS3 DLST DLX3 DLX5 DMAC1 DMKN DNAJA4 DNAJC4 DNASE1L2 DOLK DPPA5 DRD1 DSP DSPP DSTN DUSP14 DUSP5 DYNLRB1 E2F6 EFNB2 EIF3K EIF4B EIF4H ENDOD1 EPN3 EPS8L1 ERG28 ERO1A EXOC7 FABP9 FADS2 FAM167A FAM217A FAM86B2 FANCF FAR2 FASN FBXO32 FBXW12 FBXW9 FDPS FEM1B FGF22 FOXC2 FOXD1 FOXD2 FOXE1 FOXG1 FOXL1 FOXO3 FOXS1 FRMD4B FSIP2 FZD10 FZD7 FZD9 G6PD GABRB3 GAL GAPDH GAS1 GAS2L2 GCA GCGR GCSH GDE1 GDF15 GDPD3 GLMP GLRX GLUD2 GM2A GNPAT GOLGA6B GOLGA8S GOLGA8T GPD1 GPI GPR101 GPR139 GPR174 GPS2 GPT2 GPX3 GRB7 GSPT2 GSTA1 GTPBP2 GXYLT2 H1-0 H1-3 H1-8 H2AC12 H2AC14 H2AC15 H2AC16 H2AC25 H2AC7 H2AX H2BC1 H2BC11 H2BC12 H2BC21 H2BC26 H2BC5 H3-3A H3C12 H3C4 H4C11 H4C12 H4C9 HADHB HEBP2 HECA HIP1R HMGA1 HMGCL HMOX1 HOMER3 HOXB8 HPCA HPN HRC HS3ST6 HSBP1L1 HSPB1 IER3 IER5L IFI27L2 IFNA6 IFNA7 IFRD1 IGFL2 IGIP IGSF1 IL18 IMPA2 INHBE INPP4B IPO7 IQCF3 IQUB ITPRID2 IVL JUN JUNB JUP KBTBD7 KCMF1 KCTD11 KIAA1191 KIF5A KLF4 KLHDC3 KLK11 KLK12 KLK3 KLK5 KLK6 KRABD1 KRT17 KRT23 KRT72 KRT79 KRTAP10-1 KRTAP10-11 KRTAP10-12 KRTAP10-2 KRTAP10-3 KRTAP10-5 KRTAP10-7 KRTAP10-9 KRTAP12-1 KRTAP12-2 KRTAP13-2 KRTAP16-1 KRTAP17-1 KRTAP19-1 KRTAP19-2 KRTAP19-4 KRTAP19-5 KRTAP19-6 KRTAP19-7 KRTAP19-8 KRTAP2-2 KRTAP4-1 KRTAP4-6 KRTAP5-1 KRTAP5-3 KRTAP5-4 KRTAP5-5 KRTAP5-7 KRTAP5-8 KRTAP6-3 KRTAP7-1 KTI12 LAMTOR1 LCE1A LCE1C LCE2A LCE2C LCE3D LCE3E LCN2 LDOC1 LRATD1 LRATD2 LRG1 LRP10 LRRC10 LRRC10B LRRC15 LRRC73 LRRC8E LYPD5 LYPLA1 MAB21L1 MAFA MAFB MAGEA2 MAGEA2B MAGEE2 MAL2 MAP1LC3A MAP1LC3B2 MAP7 MAPK13 MAPK3 MARS2 MCFD2 MEA1 MED29 MEGF9 MGAT3 MGLL MICAL3 MICALL1 MIEN1 MKRN3 MLF2 MPV17L MPZL3 MREG MRPL21 MRPL49 MRPL51 MRPS24 MSMO1 MT1B MT1H MTURN MUC2 MUCL1 MUCL3 MYBPC1 MYH2 MYL4 MYO1D NANOG NANOGNB NANOS2 NCCRP1 NDEL1 NDN NDRG1 NDUFB11 NDUFS1 NEDD4L NFIA NGB NIPAL2 NKAIN3 NKX2-6 NOP10 NPC1 NPY1R NQO1 NR1D1 NR2F6 NRDC NSG2 NTAN1 NUDT7 NUP210L NUPR1 OCM OGDH OPN1MW OPN1MW2 OPRPN OR10A2 OR10A3 OR10A4 OR10A5 OR10A7 OR10AD1 OR10G9 OR10J1 OR10K2 OR10Q1 OR10W1 OR10Z1 OR11G2 OR13C2 OR13C3 OR13C8 OR14J1 OR1A1 OR1C1 OR1D2 OR1D4 OR1D5 OR1G1 OR1J2 OR1K1 OR1L3 OR1L4 OR1L8 OR1M1 OR1S2 OR2A7 OR2AE1 OR2AG1 OR2B3 OR2G6 OR2L3 OR2L8 OR2T11 OR2T12 OR2T27 OR2T29 OR2T35 OR2Y1 OR4A15 OR4A16 OR4C13 OR4D1 OR4F15 OR4F3 OR4K14 OR4K2 OR4M1 OR4M2 OR4N2 OR4P4 OR51F1 OR51G2 OR51M1 OR51Q1 OR52A1 OR52H1 OR52K1 OR52K2 OR52N1 OR52N2 OR52N4 OR56A4 OR5AN1 OR5AU1 OR5H2 OR5J2 OR5M1 OR5M10 OR5M11 OR5M3 OR5M9 OR5P3 OR5T1 OR6A2 OR6C70 OR6K2 OR7A10 OR7A17 OR7D4 OR7G2 OR8A1 OR8D1 OR8H2 OR8K1 OR8K3 OR8K5 OR9A2 OR9A4 OR9G1 OR9G4 OR9K2 OTOS OTUB2 OTX2 OVOL1 OXER1 P2RY4 PABPC1L2A PAPOLB PCBD1 PCDH1 PCDHB11 PCDHB15 PCDHB2 PCDHB5 PCDHB6 PCDHGB2 PDE6B PDHA2 PDK2 PDLIM3 PDLIM4 PDZK1 PEBP1 PEDS1 PEX39 PFKFB3 PGAM1 PGAM4 PHKG2 PIM1 PKP1 PLA2G1B PLA2G4E PLCD3 PLD3 PLEKHA3 PLEKHA8 PLIN2 PM20D1 POLRMT POP7 PPDPF PPIAL4A PPIAL4C PPIF PPP1CB PPP1R13L PPP1R14B PPP1R14C PPP1R8 PPP2R1A PRDX2 PRKAG3 PRPS1L1 PRR9 PRSS8 PSMC4 PSMD8 PSORS1C1 PSORS1C2 PTPA PTPN3 PURB PYROXD1 RAB3B RAB6A RAB6C RAB6D RAC3 RAG1 RAMP2 RASD2 RAX2 REG3G RGL3 RGP1 RGPD3 RHBDD2 RHEBL1 RIPOR3 RNASE8 RNF113A RNF26 RNF39 ROBO3 RPH3A RPL18 RPL7A RPP25 RPS2 RPS5 RSPO2 RSPO4 RTL4 RUSC2 S100A16 SACK1G SAPCD2 SCARB2 SCD SCEL SCGB2B2 SCN8A SCNN1B SDCBP2 SDHAF1 SEC14L1 SEC14L2 SEMA4G SERINC2 SESN2 SH2D6 SH3BGRL2 SH3BP5L SHANK2 SHB SIK3 SIKE1 SIX1 SLC15A1 SLC18A3 SLC19A2 SLC22A11 SLC22A25 SLC25A2 SLC25A3 SLC25A38 SLC28A2 SLC35G3 SLC41A1 SLC46A2 SLC6A8 SLCO4A1 SLITRK3 SLPI SMIM35 SMS SOX1 SOX21 SOX7 SPACDR SPANXN2 SPATA31A5 SPATA31A7 SPATC1L SPDEF SPINK5 SPINK7 SPINT1 SPRR1A SPRR2D SPRR2E SPRR2F SPRR2G SPRR3 SPX SQSTM1 SRRM5 SRXN1 SSMEM1 SSX4B ST13 ST6GALNAC2 STARD5 STH STKLD1 STMP1 STRC SUGCT SULT2B1 SYCE1L SYNE3 SYT5 TAAR5 TAAR6 TAAR8 TALDO1 TAS2R4 TBC1D20 TBX6 TCHH TCIM TEAD3 TECR TEKT5 TENT5C TGM5 TGM7 THRSP TIGD5 TINCR TLCD4 TLNRD1 TM4SF1 TM7SF2 TMBIM1 TMED3 TMEFF2 TMEM139 TMEM191B TMEM270 TMEM272 TMEM91 TMEM97 TMEM98 TNNC1 TOMM6 TP73 TPSD1 TREX1 TRMT9B TRNP1 TSNARE1 TSPAN8 TSPY1 TSPY2 TSPY3 TSPYL4 TSSK6 TTLL9 TTPAL TUBA1C TUBG2 TUSC3 UBALD2 UBB UBE2D3 UBE2E2 UBE2R2 UBE2S UBIAD1 UBQLNL UBXN10 UGT2A2 UNC5B UPP2 UQCC3 UQCR10 UQCRFS1 UQCRHL USP2 USP5 VAMP2 VASN VAT1 VEGFC VN1R2 VPS28 VPS39 WAS WBP1L WDR5B WFDC5 WIPI1 WIPI2 WNK2 WNT6 WWC1 WWTR1 XYLB YIPF2 YPEL2 YPEL3 ZFAND6 ZFP36L1 ZHX3 ZNF107 ZNF224 ZNF304 ZNF385A ZNF415 ZNF43 ZNF44 ZNF468 ZNF485 ZNF493 ZNF506 ZNF554 ZNF560 ZNF563 ZNF571 ZNF586 ZNF664 ZNF699 ZNF782 ZNF789
